Paper: PMC8593204
Gene lists read by software from the paper's tables and supplementary files (Rummagene). Names were converted to human gene symbols, whatever the organism studied; row order is not kept.

Column: fonc-11-744331.nxml--Description
Caption: that GMFB knockdown inhibited Hep3B invasion ( Figures 7I, K ). As shown in **Table 2**  Relationship between MMPs and GMFB in male and female HCCStatisticMMP1MMP2MMP3MMP7MMP8MMP9MMP10MMP11MMP12MMP14MMP16MMP19MMP23AMMP24MMP27
Genes (53): MRPL36, MRPS2, MRPL10, MRPL49, MRPL15, TPI1, FIS1, MRPL12, MRPS33, MRPS6, MRPL2, MRPS18C, MRPS24, PCK1, MRPS25, MRPS28, MRPL19, MRPL47, MRPS17, MRPL41, MRPS34, MRPL55, MRPL46, MRPS18A, MRPS15, MRPL37, TOMM7, MRPL53, MRPL20, MRPS14, MRPS18B, MRPL14, MRPS12, MRPS31, MRPL23, MRPS7, MRPS30, MRPS16, MRPL38, MRPL32, MRPS5, MRPL22, MRPS22, MRPL54, MRPL17, MRPL21, MRPS26, MRPL4, MRPL11, MRPL34, MRPS9, MRPL16, MRPL24

Column: fonc-11-744331.nxml--Gene
Genes (15): MMP7, MMP27, MMP24, MMP23B, MMP2, MMP8, MMP1, MMP19, MMP3, MMP11, MMP9, MMP16, MMP14, MMP10, MMP12

Column: Table_4.xlsx-down-HCC-gmfb_fdr_0_0001-Table_S4B_The_down-regulated_DEGs_in_GMFB_high_expression_HCC_patients_FDR_0_001
Caption: of GMFB in HCC patients (FDR (Benjamini & Hochberg (BH)-corrected p-value) <0.0001, P<0.0001) ( **Supplementary Table 4**)  Click here for additional data file
Genes (1320): H4C11, APOC2, DYNLRB1, MPV17L2, PARK7, CYB5D2, SLC25A1, COX7B, TIMM8B, SYNC, RPS14, HDGFL2, NDUFB4, MRPL21, SLX9, ATP5MK, RNF113A, TUBB6, STMP1, IFT20, COA3, CHST13, ROGDI, FDX2, CFAP410, MACROD1, TMEM141, NDUFA8, U2AF1L4, COQ4, ACOT13, HARS1, MMP24, AP1S1, SUV39H1, IER2, PAF1, NDUFA13, RCC1L, ABHD11, WRAP53, COQ9, F10, KRTCAP2, MRPL54, UBOX5, TIMM17B, PIERCE1, NDUFA5, MRPL37, PEBP1, COX4I2, MMAB, ATP5MC1, SLC25A10, ZNF688, MAGIX, RBM10, UCK1, AK1, ANAPC11, LHPP, ADK, TSLIG3C, SLX1B, RPS6, BNIP1, YBEY, HSBP1L1, RARRES2, VPS28, TPPP2, ALKBH4, PPP2R2D, SPRN, CHLSN, EIF3G, GPS1, ARRDC1, CLDN22, PPIF, MRPL47, TSR3, CTNNBL1, RPL27, CMC4, PFDN5, NHERF2, OGFOD2, NDUFS6, TMPRSS5, RPL7A, FITM1, TRAF4, DNAJC7, DPM3, TXNRD2, UQCRB, ATP5ME, EIF3K, MRPL46, COMMD4, ATP5MF, SMDT1, TRAPPC12, PSMD13, PEX39, CDPF1, CHCHD5, PMVK, CCDC124, OTUD5, TPGS1, NEDD8, EGFL7, MRPL2, ALKBH6, MED16, NMRAL1, HIGD2A, COX4I1, PGPEP1, RPL12, COPRS, PROC, MRPS17, UQCRH, CUTA, SELENOK, KLHDC3, MBD3, SPSB3, DNTTIP1, SS18L2, RPS2, FBXO24, VMO1, EIF2B4, GPR146, ZNF771, TMEM101, MRPL11, TEN1, SNRPD2, MSS51, ATRIP, ACBD4, APOE, NR1H2, ENSA, MYPOP, RPLP0, PTMS, CCDC106, POLL, CA5A, MEPCE, ZNRD2, FXYD1, OCEL1, DPCD, MLST8, CIB1, SPATA2L, TLE5, EMC6, CISD3, PSMA7, CENPB, SIRT6, GADD45B, NENF, ATP6V0B, ARID5A, BRAT1, RCL1, ABHD10, DRAP1, HMGCL, ERCC1, NANS, NIT2, RPS24, RILP, PARL, NSMCE1, PFDN6, CCDC57, URM1, DDT, ZNF511, APTX, STX5, GCGR, CLPP, LAGE3, ZP3, SDF2L1, LSM7, ALKBH7, DUS1L, NDUFV1, TSEN34, DNLZ, HMBS, COX5A, BOLA1, RPS19BP1, TMEM203, R3HDM4, STX8, NTHL1, SNU13, NOSIP, COX5B, UBTD1, CHCHD6, TUSC2, TRMU, DGCR6, C15orf61, ATP5PF, ARL6IP4, BSCL2, MRPL34, XPA, UBE2M, ATP5F1E, YJU2, RNASEH2C, ZGLP1, PSPN, WDR83OS, CYSRT1, EGFL8, C11orf68, TRMT112, PSMB4, PEF1, NSDHL, REX1BD, SERF2, NCLN, BCS1L, FAM162A, ATP6V1F, ESS2, RP9, RAB1B, PSMD8, COX6C, SMUG1, ZBTB48, NDUFB10, ZNF653, SLC25A28, COX7C, TMEM256, RABAC1, RFXANK, COXFA4, ANAPC15, SFXN4, UBL5, ABHD12, NDUFC1, ZNHIT2, BLCAP, SIL1, MRPS7, IGFBP4, CCDC85B, SSBP1, QTRT1, MRPL16, ICAM3, NARF, SLC35H1, HSD17B10, SAC3D1, FCGRT, IMP4, RPL37, EEF2KMT, THAP4, MRPL53, MDP1, TACO1, TMEM222, CRYBB3, TADA3, FH, RPL26, MCAT, CIAO2B, DNAJC30, ESRRA, NDUFAF2, MRPL23, DHODH, ATP6V0C, MRPL17, PNPO, TMOD1, ENDOG, CSNK2B, HSPB9, MED29, CA4, KRT10, ANGPTL4, RPS7, CCDC17, SLC39A3, SEC61B, NDUFA6, DPH7, NAA38, NACA2, DGUOK, FAM167B, RPL15, TIMM13, CDK3, RDH5, EGLN2, SEC61G, CDC37, MRPS34, MRPL20, RPL29, ERGIC3, PIN1, MTIF3, DYNC2I2, ACADVL, TMEM177, SPOUT1, TRAPPC2L, TMED1, CBY1, POR, NDUFA3, STUB1, RPS15, TPI1, PLIN5, SAP30BP, NDUFS3, PRADC1, MRPL58, NDUFAF5, SNRNP35, AMY1A, LYRM1, UXT, TXN2, NDUFC2, ETNK2, EOLA1, PSMC4, LIN37, RPL18, FPGS, ETV2, DENND1A, BCL7B, RPP21, GPS2, CTDSP1, SELENOO, ARMC6, UBALD2, TFPT, TMEM42, INTS15, EMD, MICOS10, MRPS24, RACK1, PRDX5, RPS27L, PMF1, ASPSCR1, EIF4EBP3, METTL1, FXN, MRPS11, DUSP28, TMEM53, IMMP2L, CCM2, B4GALT2, LIN7B, LRTOMT, SSR4, POLR2I, MYDGF, WIPI2, RBIS, UQCC3, TRAPPC5, ERP29, MRPL28, PTDSS2, DEXI, SDHAF2, TOMM40, VAMP5, EXOSC1, RNF25, NOC4L, RPH3AL, SIRT3, BGLAP, C12orf57, MYL6B, IFI27L1, CTU2, SNF8, BOK, OXER1, ECHS1, SUPV3L1, PTOV1, ETFB, STYXL1, CCDC167, DHRS4L2, ZNF784, PRR5, ILKAP, PMM1, DNPEP, ANAPC16, TST, ANKRD24, SNRPF, UBE2D4, DDX49, LYPLA2, PFDN2, RAB26, FAM174C, CLEC3B, RAB11B, MRPL43, FRG1, PCBD1, GATB, EXOSC7, BIN3, PAOX, RPA3, RPL26L1, GADD45G, FAM20C, CEMP1, CHMP2A, LDLRAD2, PDF, SPG7, NQO2, ABCF3, PTRHD1, PSMC1, BRD3OS, NDUFB3, COX7A2, METTL23, SUMO1, RPSA2, DBI, PAXX, JTB, TMA7, THOP1, NDUFAF4, MRPL4, PPAN, NR1I3, RPL23A, NPIPB3, LENG9, IFT22, AIP, ATG4D, BLVRB, INAFM1, SPAG7, MYO18A, MICOS13, ASGR1, SMIM11, ZNF787, CORT, CIMAP1B, NECAB3, RPS17, SLC6A13, EMC3, PELP1, ERI3, ABHD14A, TOMM22, TRAPPC3, CPSF4, METTL26, EXOSC4, PSENEN, NHP2, NOP16, RPL13, NME1, MTG2, TSLIG1, UBXN6, ALKBH2, POLD2, BUD23, SLC2A4RG, SAT2, RPL6, TSSC4, THOC6, ECI1, FAM89B, ACOT8, EEF1G, ECH1, WDR45, HPCAL1, B3GALT6, MTFR1L, CPTP, GSTM4, MRPL12, DDA1, HYI, FBL, FDXR, BAG1, RPS11, UQCRQ, LCAT, NOP10, TIMM22, MTX1, SGF29, RPL41, UFD1, C9orf78, GTF2A2, CTU1, ABHD14B, PLEKHJ1, UBB, TMEM219, TMEM258, PTRH2, IFT27, LSM3, UQCRC1, LSM5, SERTAD1, PRKRIP1, CHCHD10, MXD3, RPL35, CIAO3, TPRA1, NDUFB1, LSMEM2, MCRIP2, AVPR2, FAM32A, NUDT8, BAD, MED11, H2AC20, MRPL36, APOC1, ATP5MJ, EIF2AK1, ELOF1, GADD45GIP1, FBXL15, HSCB, SAXO4, TXNL4A, GABARAP, SLC33A2, ARFGAP1, MON1A, HYPK, RPS21, RPP25L, ZNF575, POLD4, NFKBIB, ROMO1, RFNG, SHFL, HDHD3, SNTA1, SPDYE8, KRT18, POLR2J, IDNK, H2AJ, MED27, MRPL52, BCL7C, RPS16, NMRK1, TMEM205, MALSU1, NDUFAB1, SERPINF2, NUDT16L1, GATD3, TIMM10, ACSF2, TRAPPC1, RPL38, PRMT7, PSMD4, ZGPAT, DERL2, DHRS11, DUSP23, GPX4, COA5, NSUN5, NDUFV2, ARMC12, NME4, CHCHD4, INO80E, CISD1, EXD3, DHRS3, HSPBP1, CNNM2, ATP5MC2, GRWD1, DRG2, NDUFA1, RPS9, UBALD1, EEF1AKMT1, SHF, EIF6, POLRMT, IMP3, NICN1, CAPS, ZSWIM7, HEXD, CHMP6, BACC1, RPL28, UBE2F, H2AC8, OXSM, TMEM134, MPG, GFER, NDUFV3, MECR, MYG1, SUCLG1, BUD31, NDUFA2, SURF6, KGD4, PTGES2, TIMM50, LCN12, PRPF31, PPIE, TMEM115, NDUFS8, ATP5IF1, GSTO1, EIF4E2, COMMD1, MRPL41, COX17, SUGP1, PIGQ, POP5, HMG20B, PLAAT3, MGST3, ZDHHC16, DHRS7B, POP7, TMEM223, LSM4, DHRS4, RUVBL2, KEAP1, JUND, C16orf86, RPL13A, UQCRFS1, NDUFB9, TMEM88, PRR22, TCP10L, ZNF593, COMTD1, FAHD2A, MRPS15, TNNC2, FBXW4, GLI4, BABAM1, AS3MT, ECI2, NDUFB8, SART1, NUDT22, MIEN1, ZBED11, MBLAC1, KLKB1, MRPL57, FKBP8, RAB37, NDUFB6, TM7SF2, GUK1, TMEM175, LRRC45, ZNF579, GMPPA, RDH13, SLC25A26, CCDC12, TSR2, C19orf73, MTG1, SEC13, ARFRP1, SERPINB6, WBP1, MRM3, MAP1LC3A, PPP1R35, CCDC159, MRPS26, CDK5, MRPL22, MRPL14, ZDHHC12, ATG4B, INO80B, IFT25, MZT2B, MAP6D1, PPP4C, SNX21, TEX29, ARL16, ZNF18, TUBB4B, PIN4, NDUFS7, JMJD8, RPL27A, SNRPA, MRPS2, ACAA1, TUFM, DNAJC17, MRPL27, GNMT, DHRS1, BBLN, MYL6, ADRM1, TMEM126A, PCYT2, EIF2B3, SDHAF1, NDUFA12, FAAP20, LRMDA, CCL14, DIABLO, NR2C2AP, LIMS2, HSD11B1L, RPL39, CFAP73, PTPMT1, SDSL, HINT2, RBM42, GTF3A, ISOC2, KHK, COA4, RNF181, COL26A1, MTMR14, NAPA, ARMC5, SPPL2B, ZMAT5, C19orf53, VCF2, NUDT1, RHOXF1, PPP2R3B, ATOX1, INCA1, SCO2, HDDC3, SPRYD4, TBCA, EPN1, MRPL32, YPEL3, UQCRHL, PHB1, FTCD, ECSIT, THAP3, ST3GAL3, GEMIN6, TRIAP1, RPL19, PSMB6, CDK10, TMEM161A, BAIAP2, PITPNC1, ATG101, SWI5, PSMB3, MRPS5, GEMIN7, IRGQ, FKBP2, ELP5, LSM10, RPL24, MLF2, BLOC1S1, HBA2, TMUB1, NDUFB5, PEX11G, IFT43, EIF4EBP1, EXOSC5, COX6B1, ABHD17A, PAM16, NME3, EVA1B, MOSPD3, DDX56, GLYCTK, R3HCC1, TSFM, TEX38, AZGP1, KIF9, YJU2B, TIMM44, MRPL51, TEX264, AMT, STAP2, ANKRD39, IDH3G, UBXN1, ST6GALNAC6, BOLA2, DMAP1, SGTA, UQCC2, IRF2BP1, SLIRP, RPL5, SF3B5, BANF1, LAMTOR5, LAMTOR2, IDH3B, AFMID, ERAL1, MZT2A, NDUFA9, DEDD2, SWSAP1, AAMDC, WDR18, PEX16, TMEM160, MORN2, RPL23, FASTKD4, PPP1R16A, DOHH, SLC66A2, CHADL, PRELID1, ANKRD54, SAPCD1, C6orf136, PAGR1, ECE2, CLTB, RPUSD2, ZFAND2B, HEXIM2, NUBP2, MGST2, USF2, PRSS54, DDRGK1, ZNF576, SCAND1, TIMM8A, INPP5K, GET4, HYAL1, PSMC5, RPL32, AGPAT2, PYM1, AKT1S1, ARF5, DNAJB2, POLDIP2, NAPRT, ATP5PO, UFSP1, BRMS1, CDK5RAP1, RPLP2, ADI1, C1orf122, EIF1, FUOM, RPS19, NUCB1, CNPY2, AARSD1, RPUSD3, SACK1C, TRMT1, SELENOH, TOMM7, PRDX6, H1-2, RPS10, ZNF32, CCDC38, MT1X, CD320, EMC9, RRP8, PHLDB3, SMIM7, MTRES1, ENKD1, C19orf47, RNF7, EBPL, RIDA, GAMT, CENPV, PSMG3, SPATA33, RNF126, UBAC1, NOPCHAP1, ANKS3, GCAT, LAMTOR4, NPRL2, PHKG2, SPR, TRIR, MRPS25, ATP5F1D, TCEA3, EIF3B, APRT, PXMP2, AVPI1, PRG2, NDUFA7, TOMM5, TRAPPC6A, ZNHIT1, KLHDC4, RHBDD2, LRRC27, UROS, ZNF205, MPDU1, QPCTL, TAF10, COPS6, UBA52, JAGN1, PDAP1, SCNM1, RPL30, MRPS9, PTRH1, HDAC8, ESPN, CHCHD1, RRP7A, PPIA, TMEM11, SLC27A5, C11orf71, RPL18A, SLC43A1, RSAD1, PKIG, RETREG3, MRPS18C, IZUMO4, SCRN2, MYH3, EIF5A, MRPS21, METTL22, WBP2, TCAP, HACL2, PILRB, PSMB7, DCTN3, MRPL40, ST7, MRNIP, AP2S1, RAB24, NDUFS4, CHCHD2, RAC3, ACY1, ZFPL1, TBL3, LRRC61, SURF2, MRPL24, PSMB1, DNAJC19, KCNK7, FIS1, COX14, CCDC107, NFKBIL1, TMEM208, HAAO, AOPEP, RPS8, CEBPD, RRP1, RPSA, SURF1, GNL1, MTLN, OXLD1, DGCR6L, PSMC3, EDF1, ZNF524, LIME1, ELOB, F8A1, TRPT1, OVCA2, COX8A, ITPA, ZNF358, NDUFA10, COMMD6, BRK1, WDR83, UQCR11, MSRB2, NR2F6, NDUFA11, PJVK, DHRS12, GCDH, NAXE, MTFP1, FAM3A, DECR2, OAZ1, TXNDC17, LMF1, CMC2, CYC1, ECHDC2, HCFC1R1, CLVS1, GCHFR, AURKAIP1, CYP4F12, TARBP2, SOD1, MPST, STOML2, CDIP1, CWC15, CDK5RAP3, RABGEF1, C1orf50, RPS15A, KCNE2, COPS9, RPS13, ZFTRAF1, EMILIN3, ZNF444, SNRNP25, CACFD1, CRYGS, RPL31, TSTD1, IGFLR1, PICK1, PSMA2, RPL11, MIIP, LRRC73, CZIB, ANTKMT, MRPS16, CCDC61, GSTK1, PREB, B3GAT3, PPOX, TECR, HAUS7, NDUFAF8, B4GALT7, CAMK1, MAP2K2, SRA1, THAP7, MRPS33, PSMG4, MEA1, PPP1R27, NT5C3B, RBP7, RPUSD1, BCL2L12, JOSD2, TMEM186, MRPL38, NDUFB7, UCN, NOP53, MGMT, PSMD9, POLR2F, HAGH, PHPT1, RPL10, DHPS, OST4, ATRAID, H2BC5, PQBP1, RAB4B, NAA10, CCS, ATP5F1C, COX6A1, ZNF428, XAB2, RPL35A, GPANK1, FAAH, CDK9, COMMD9, LENG1, FASTK, ELP6, GTF3C5, MRPL55, MSRB1, ATP5MC3, NT5C, NTMT1, MICU1, DPM2, USE1, MOB2, SCYL1, NPFF, RPL34, DNAJC12, ANAPC2, C1orf56, ADAT3, RBP5, H2AC18, GPT2, QDPR, THYN1, ATPAF2, PPP1R7, IRF3, UROD, CCDC152, PMPCA, RPS20, SLC2A8, SSNA1, UQCR10, COPE, TRUB2, PRDX2, RPL14, SSU72, NDUFB11, SPATA24, ASS1, CCNQ, CEBPB, RPL37A, KRTAP5-8, EEF1D, SLC25A11, CMC1, GRHPR, SARS2, MRPS12, SDF2, ARMS2, PIH1D1, ZNF394, PPIB, PLAC8L1, HEMK1, MAD1L1, SNRNP70, ATP5PD, TMEM120A, FAU, CENPP, MIX23, NDUFS5, BRI3, RNASEK, MRPL48, ZNF580, POLR2H, SLC25A38, CEACAM19, GTF2H5, WDR74, RPL36, ATP5MG, MPND, DCXR, PDCD5, PGLS, USF1, ZMYND19, RNF5, NME2, ROM1, SMIM12, POLR3H, DNPH1, MCRIP1, RPAIN, HRAS, RPS3, ZNRF1, PGP, STARD10, RAD23A, BRICD5, MRPS18A, MEF2B, RPLP1, EEFSEC, TOMM6, RNF208, NDUFAF3, NDUFB2, POLR2L, NUDT2, HMOX2, KIF22, SARNP, EBP, TCF15, GRPEL1, GPX1, ACTR1A, CAPNS1, GALR3, ACYP2, CUEDC2, FKBPL, MYL5, YIF1A, CDC34

Column: Table_7.xlsx-Sheet1-Unnamed_2
Caption: with HCC of TOP100 DEGs in overlap, male-specific and female-specific groups were summarized in **Supplementary Table 7**  Click here for additional data file
Genes (313): PNMA1, KLHL28, IREB2, MAPK1, PSMB6, ZNF511, BCOR, TIMM10, ZFX, WASHC5, NDUFA1, ZDHHC20, TSLIG3B, COX6A1, DPM2, USP25, METTL26, SCAPER, ZNF407, MIDEAS, TAB3, SENP6, ATG14, TAF10, MCAT, ACTR3, ZNF410, WDR47, ROMO1, TMEM205, NEK9, DPM3, JKAMP, FUBP1, MRPS2, ROCK1, DYNC1I2, TMEM223, FBXO34, NAA38, VPS13B, NUP153, EIF5A, CTDSPL2, NDUFA13, EXOC5, NDUFA7, C19orf73, NDUFA3, APAF1, UFSP1, KIF2A, PAM16, HSCB, MLF2, H4C11, TRIP11, RNF111, NDUFB2, UEVLD, PSEN1, BRMS1L, NDUFB4, TMX1, TMEM141, RAD23A, MGMT, RBM12B, MAP4K5, CTAGE1, MOB1A, NDUFAF8, ITSN2, MRPL54, KTN1, CNOT9, CLPP, COX17, UQCRC1, RRAGC, CAPRIN1, HNRNPLL, ELF1, UQCC3, COX7C, TRIR, NAA30, BUD31, BACH1, PAFAH1B2, ATP5MG, KIAA0586, ATP5PD, NPTN, GTF2H3, SCAND1, MAPK1IP1L, SP3, PSMB7, TRIO, CGRRF1, MRPL38, SURF2, C19orf53, LIMS1, SENP7, MRPL41, FAM161B, OCEL1, ZNF619, SNX6, ZFAND2B, SCO2, ARHGAP5, RCOR1, TAF2, POLR2I, ELOF1, NDUFS8, MRPS24, STAG2, DGCR6L, YY1, SBNO1, RALGAPA1, NDUFB7, MRPL12, PPP1R12A, ZNF524, FKBP2, ECI1, SNRNP25, PRDX5, THAP7, SGTB, GSTCD, NOP16, ATP5ME, MPZL3, YLPM1, MRPL20, CCS, NDUFA6, DNAJC30, SRP54, PTGES2, PSMC6, GCHFR, MPST, SIN3A, MRPL27, ATXN1, PPP4R3B, ALKBH7, MFAP3, SOS2, RNASEH2C, GTF2A1, SWSAP1, ZNF267, AP2S1, TIMM8B, MIS18BP1, DLEU7, PIKFYVE, STT3B, ZFR, NDUFA2, AURKAIP1, NEMF, ACAP2, RASSF3, ERO1A, NEDD1, PRMT3, MRPS26, MRPL57, FAM174C, BAZ1A, GORAB, ZBTB48, NIN, UBAC1, ISOC2, GABARAP, NDUFB11, EEA1, DDX21, MRPS25, HAAO, TOMM7, ADAM17, BOD1L1, ZNF358, FAM32A, OSBPL8, MSRB2, ATF2, ACTR2, CSNK2A3, SOCS4, SIRT3, ACTR10, PRADC1, ALMS1, CHMP2A, RNASEK, NDUFA8, ZBTB1, CARNMT1, HAUS7, C1orf122, MIGA1, ZNF394, COMMD4, STRN3, COXFA4, ATP5F1E, EMC3, MRPL40, WDR83OS, NTHL1, COX14, ARMC5, JUND, DCK, TMEM87B, POLDIP2, TMEM256, LEMD3, MIA2, RNF38, CXADR, COX5B, TOGARAM1, LAMTOR4, STRN, NDUFA11, ENDOG, ALKBH4, ANKRD12, NDUFAF3, EDF1, COA4, IDNK, HNRNPR, ZGPAT, ATP5MK, EMC6, PPP2R5E, MICOS13, PAPOLA, UQCR10, GPATCH2L, BROX, ATP5MF, LCOR, OXLD1, FCF1, TEX264, QTRT1, LATS1, G2E3, ZNHIT1, MRPL53, SPTY2D1, NCOA2, PIAS1, POLR2J, ZFYVE26, UBL5, MYO18A, SENP1, STUB1, PLEKHA7, UGCG, NIPAL2, NCKAP1, CNIH1, ARFGEF2, HIPK1, MEX3C, ATP5F1D, CISD3, TXNDC16, MRPL36, NDUFB10, GADD45GIP1, PRDX2, ARL6IP4, PTPN9, HEATR5A, ELOB, TRAPPC5, MOSPD2, PCNX4, HINT2, SPTLC2, NDUFS3, COX8A, CCM2, TNPO1, ADAM10, DPP8, UQCR11, TMOD3, RIF1, ARF6, MYL5, HIF1A, ME2, FAU, AREL1
